Source: Rummagene, which extracts columns of genes from supplementary tables. Genes are given as human symbols even where the study used another organism, and not in the table's order.

Genes (2357): AAGAB, ABCA13, ABCB5, ABCC5, ABCC9, ABCG8, ABHD12B, ABHD17B, ABHD2, ABHD8, ABL2, ABR, ACAD10, ACAD11, ACADVL, ACBD3, ACCS, ACCSL, ACER3, ACKR1, ACKR2, ACKR4, ACO2, ACOXL, ACTB, ACTG1, ACTN4, ACTRT3, ACVR1, ACVR1B, ACVR1C, ACVRL1, ACYP2, ADAM12, ADAM29, ADAM32, ADAM8, ADAMTS1, ADAMTS16, ADAMTS17, ADAMTS18, ADAMTS19, ADAMTS2, ADAMTS6, ADAMTS8, ADAP1, ADAP2, ADARB1, ADARB2, ADCY10, ADCY3, ADGB, ADGRA1, ADGRB1, ADGRB3, ADGRF5, ADGRG6, ADGRL2, ADGRL3, ADH1A, ADH1B, ADH4, ADH5, ADH6, ADPGK, ADPRM, ADRA1A, AFAP1, AFF3, AFG1L, AFM, AFMID, AFP, AGAP1, AGK, AGPAT4, AGTPBP1, AGXT2, AHCTF1, AHI1, AHNAK, AIDA, AIG1, AIMP2, AJAP1, AK9, AKAP13, AKAP19, AKNAD1, AKT3, ALDH1A3, ALDH2, ALDH8A1, ALG5, ALK, ALLC, ALOX12, ALX4, AMOTL2, AMPH, ANAPC1, ANAPC4, ANK2, ANKMY1, ANKRD13C, ANKRD18B, ANKRD29, ANKRD36C, ANKRD44, ANKRD61, ANO1, ANO10, ANO6, ANO8, ANTXR2, AP1B1, AP1G1, AP2A2, AP3S1, AP5B1, AP5Z1, APBB1IP, APC, APCDD1, APP, APTX, AQP3, ARB2A, ARFGEF2, ARFGEF3, ARG2, ARHGAP15, ARHGAP27, ARHGAP31, ARHGAP40, ARHGAP44, ARHGAP8, ARHGEF10, ARHGEF15, ARHGEF2, ARHGEF28, ARHGEF7, ARID1A, ARID1B, ARIH1, ARK2C, ARL14EP, ARL17A, ARL17B, ARL6IP6, ARL8B, ARMC1, ARMC12, ARMC9, ARPC1A, ARPC1B, ART3, AS3MT, ASB15, ASB18, ASH1L, ASPH, ASPSCR1, ASTN1, ASTN2, ASXL2, ATAD5, ATF1, ATF7IP, ATG101, ATG12, ATG16L1, ATG3, ATG4B, ATG4C, ATP10B, ATP11A, ATP23, ATP2A3, ATP2B2, ATP5MC1, ATP5MF, ATP5MF-PTCD1, ATP5MK, ATP5PB, ATP5PF, ATP6V1H, ATP8B1, ATXN2, ATXN7, ATXN7L1, AURKC, AUTS2, AVIL, AVL9, AXL, B3GAT1, B3GAT3, B4GALT5, BACC1, BACE1, BACH2, BAG3, BAIAP2, BAIAP2L2, BANK1, BANP, BASP1, BATF, BCCIP, BCKDK, BCL2, BCL2L1, BCL2L14, BCL6B, BCL7C, BCO2, BCS1L, BEND4, BICRA, BICRAL, BIK, BIN2, BIN3, BIRC6, BLM, BLOC1S2, BLZF1, BMAL2, BMI1, BMP1, BMP2, BMP6, BNC1, BNIP3L, BOD1L1, BOK, BORCS7, BORCS8, BPI, BPIFC, BPTF, BRAF, BRIX1, BROX, BTBD1, BTBD3, BTLA, BUD31, C10orf88, C11orf42, C11orf87, C12orf60, C12orf71, C14orf39, C16orf95, C1QTNF7, C1orf162, C1orf167, C1orf216, C1orf87, C20orf141, C22orf23, C22orf31, C3orf49, C5, C6orf118, C8orf34, C8orf58, C9, CA10, CA5A, CAB39L, CABLES1, CABP5, CABYR, CACNA1A, CACNA2D1, CACNA2D2, CACNA2D3, CACNB4, CACNG1, CACNG4, CACUL1, CADM2, CADM3, CADPS, CADPS2, CALU, CALY, CAMK1D, CAMK2A, CAMK4, CAMSAP1, CAMTA1, CAPN10, CAPN11, CAPN12, CAPN3, CAPNS2, CAPS2, CAPZA2, CARHSP1, CARMIL3, CARNMT1, CASC3, CASP7, CASZ1, CATSPER1, CATSPER4, CATSPERD, CAV3, CC2D2A, CCAR2, CCDC126, CCDC13, CCDC148, CCDC152, CCDC157, CCDC166, CCDC171, CCDC178, CCDC18, CCDC181, CCDC25, CCDC28A, CCDC3, CCDC30, CCDC38, CCDC40, CCDC57, CCDC59, CCDC62, CCDC63, CCDC80, CCDC83, CCDC85C, CCDC88A, CCKAR, CCL17, CCM2L, CCNK, CCSER1, CCT6A, CD151, CD180, CD53, CD80, CD82, CD8A, CD96, CDC123, CDC42EP4, CDH13, CDH18, CDH2, CDH22, CDH7, CDHR4, CDIN1, CDK12, CDK13, CDK14, CDK6, CDKAL1, CDKL4, CDKN1A, CDKN1C, CDO1, CEACAM21, CELA1, CELF4, CENPO, CEP120, CEP131, CEP162, CEP295NL, CEP78, CERK, CERS3, CFAP144, CFAP161, CFAP20DC, CFAP276, CFAP299, CFAP300, CFAP54, CFAP58, CFAP69, CFAP90, CFAP92, CGN, CHCHD2, CHCHD3, CHCHD5, CHCHD6, CHD6, CHD7, CHI3L2, CHID1, CHL1, CHLSN, CHMP3, CHMP7, CHST4, CHST9, CHSY3, CHTF18, CIAPIN1, CIB4, CIMAP2, CIMIP2C, CLCA1, CLCC1, CLCN6, CLCN7, CLDN1, CLDN12, CLDN16, CLEC12A, CLEC12B, CLEC1B, CLGN, CLIC5, CLNK, CLPB, CLSPN, CLTA, CLUL1, CLVS1, CMIP, CMPK1, CMSS1, CMTM7, CNBD1, CNGB3, CNIH2, CNKSR1, CNKSR3, CNMD, CNNM2, CNOT10, CNOT2, CNOT9, CNTD1, CNTLN, CNTN1, CNTN4, CNTNAP2, CNTNAP4, CNTNAP5, COA3, COBL, COBLL1, COL11A1, COL14A1, COL25A1, COL4A1, COL4A2, COL5A1, COL6A5, COL8A1, COLEC10, COLEC11, COLEC12, COMMD3, COMMD3-BMI1, COP1, COPB2, COQ6, COX19, COX7A2L, CPA3, CPAMD8, CPB1, CPE, CPEB1, CPEB2, CPED1, CPM, CPNE8, CPPED1, CPQ, CPSF4, CPXM2, CRACR2B, CRHR1, CRIPTO, CRISPLD1, CRLS1, CRX, CSAD, CSGALNACT1, CSKMT, CSMD1, CSMD2, CSNK1D, CSNK1G1, CSNK2A1, CSRNP2, CST9L, CTDSP1, CTF1, CTH, CTHRC1, CTNND2, CTTNBP2, CUBN, CUL1, CUL4A, CUX2, CWC27, CXCL1, CXCL11, CXXC5, CYBA, CYBC1, CYC1, CYCS, CYP17A1, CYP19A1, CYP1B1, CYP27A1, CYP2J2, CYP2S1, CYP39A1, CYP3A4, CYP3A43, CYP4A11, CYP4B1, CYP4X1, CYP4Z1, CYP7A1, CYRIA, CYRIB, CYYR1, D2HGDH, DAB1, DAB2IP, DAP3, DAPL1, DAZAP2, DBNL, DBX2, DCAF12, DCAF4L1, DCBLD1, DCC, DCDC1, DCDC2C, DCHS1, DCHS2, DCTPP1, DCUN1D4, DDA1, DDHD1, DDX1, DDX18, DEAF1, DEFB119, DENND1A, DENND2B, DENND2D, DENR, DEPTOR, DGKB, DGKD, DGKI, DHCR24, DHODH, DHRS4, DHRS4L2, DHTKD1, DHX32, DHX38, DHX57, DIP2B, DIP2C, DISC1, DISP3, DKK2, DKK3, DLC1, DLEU7, DLG2, DLG4, DLGAP1, DLGAP2, DLGAP3, DNAAF5, DNAH11, DNAH14, DNAH17, DNAH2, DNAJA1, DNAJC13, DNAJC21, DNAJC27, DNHD1, DNMT3A, DOCK3, DOCK4, DPP10, DPY30, DPYS, DPYSL2, DR1, DRAM1, DRD4, DTNB, DUSP10, DUSP15, DUSP4, DYNC1I1, DYNC2H1, DYNC2I1, DYNLL2, DYNLT2B, DYRK1A, DYRK1B, EBF2, EBF4, EBNA1BP2, EBPL, ECHS1, ECI1, EDEM1, EEF1G, EEFSEC, EEIG2, EFCAB13, EFCC1, EFL1, EFNA5, EFNB2, EFR3B, EGFLAM, EHBP1, EHD2, EIF2AK1, EIF2AK3, EIF2B4, EIF3K, EIF4E, ELAPOR1, ELMOD2, ELSPBP1, EMCN, EMID1, EMILIN3, EML3, EMP3, ENKUR, ENOPH1, ENPP2, ENTPD4, ENTPD5, EP300, EPB41, EPB41L2, EPB41L4A, EPB41L4B, EPG5, EPHA6, EPM2A, EQTN, ERBB2, ERBB4, ERCC6, ERCC6L2, ERICH1, ERLEC1, ERO1A, ERP27, ERP29, ESM1, ESR1, ESYT2, EVI5, EWSR1, EXOC2, EXOC4, EXOC6B, EXOSC10, EXT2, EYA2, EYA4, EYS, EZH2, F2RL3, F5, FA2H, FABP6, FAM110B, FAM110D, FAM117A, FAM133B, FAM135A, FAM13C, FAM161B, FAM163A, FAM169A, FAM177B, FAM186A, FAM20B, FAM20C, FAM219A, FAM221A, FAM234B, FAM240C, FANK1, FARP2, FARS2, FASTKD1, FASTKD3, FBL, FBLN1, FBLN7, FBN2, FBXL17, FBXL19, FBXL20, FBXL22, FBXL4, FBXL5, FBXO11, FBXO31, FBXO32, FBXW8, FCHO1, FCHO2, FCN1, FER, FERMT1, FERMT2, FERRY3, FGD6, FGF1, FGF12, FGF14, FGF18, FGF5, FGF6, FGFR1OP2, FGGY, FHIP2B, FHIT, FHOD3, FILIP1L, FIRRM, FIZ1, FKBP5, FKRP, FLI1, FLT3LG, FMNL2, FNDC1, FNDC3A, FOXA1, FOXD1, FOXJ3, FOXK1, FOXK2, FOXN2, FOXP1, FOXP2, FREM2, FRMD3, FRMD4A, FRMD4B, FRMD6, FRMD8, FSHR, FTO, FUOM, FYB1, FZD1, FZD4, GAA, GABPA, GABRG1, GABRG3, GAL3ST2, GALM, GALNT17, GALNT18, GALNT2, GALNT4, GALNTL5, GANAB, GANC, GAPVD1, GARIN1B, GARRE1, GAS2, GAS7, GASK1A, GATAD2A, GBX2, GCKR, GCSAML, GDPD3, GET4, GFM1, GFRAL, GGTLC1, GHR, GJA4, GKAP1, GLB1L, GLCCI1, GLDC, GLIPR1L1, GMNC, GMNN, GNAI2, GNE, GNG12, GNG13, GNG4, GNPAT, GNRH2, GOLGA1, GOLIM4, GOLT1B, GON4L, GOPC, GORASP2, GPATCH2, GPATCH3, GPC6, GPER1, GPI, GPM6A, GPN2, GPR146, GPR157, GPR158, GPR26, GPR31, GPR35, GPR39, GPR75, GPRC5A, GPRIN3, GPT2, GRID1, GRIN2A, GRIN2B, GRIP1, GRM6, GRP, GSDMD, GSG1, GSG1L, GSTM5, GSTO2, GTF2IRD1, GUCA1C, GUCY1A1, GUCY2C, GULP1, GYS2, H2BC15, H4C11, HACD2, HACD3, HAUS8, HAVCR1, HBE1, HBG2, HBS1L, HCAR1, HCN4, HCRTR2, HDAC4, HDDC2, HDGFL3, HDIP1, HDLBP, HECTD4, HELZ, HEPACAM2, HERC1, HEXD, HGF, HGS, HHATL, HHLA1, HIBCH, HIGD1A, HIGD1C, HIVEP1, HIVEP2, HIVEP3, HJURP, HKDC1, HLF, HMBOX1, HMG20A, HMGA2, HMMR, HNF4A, HNRNPC, HNRNPDL, HNRNPK, HOMER2, HOOK1, HORMAD2, HOXC4, HP, HPR, HR, HRG, HRH4, HRK, HS3ST1, HS3ST3A1, HS6ST3, HSD11B1L, HSD17B12, HSD3B7, HSPA2, HSPA5, HSPBAP1, HSPG2, HTR3C, HYAL1, HYAL2, HYAL3, HYAL4, IAPP, ICE1, IDNK, IER5, IFRD2, IFT122, IFT43, IFT52, IFT80, IGF1, IGF1R, IGF2, IGF2BP3, IGF2R, IGFBP6, IKZF2, IKZF3, IL16, IL17C, IL18, IL1R2, IL1RN, IMMP2L, IMPA2, IMPACT, IMPG1, INA, ING3, ING5, INPP1, INPP5A, INPP5F, INS, INS-IGF2, INTS10, INTS13, INTS5, INTS9, IP6K1, IPCEF1, IQCJ, IQCK, IQGAP2, IRAK3, IRX5, ITFG1, ITGA1, ITGAL, ITGB3, ITGB6, ITGB7, ITGB8, ITIH4, ITPKA, ITPKB, ITPRIP, IVL, IZUMO3, JAM2, JARID2, JPH3, KANK4, KANSL1, KAT5, KAT7, KAT8, KATNAL2, KCNA2, KCNB2, KCNC2, KCND2, KCNH5, KCNIP1, KCNIP4, KCNJ15, KCNN1, KCNN3, KCNQ1, KCNQ3, KCNQ5, KCTD1, KCTD20, KCTD21, KCTD3, KDM4C, KDM6B, KHDC4, KHDRBS1, KIAA0825, KIAA1217, KIAA1614, KIAA1671, KIAA1755, KIF13B, KIF16B, KIF1A, KIF20B, KIF21A, KIF27, KIF3C, KIFAP3, KLC2, KLF12, KLHDC4, KLHDC8A, KLHL2, KLHL24, KLHL28, KLHL29, KLHL40, KLHL7, KNG1, KPNA3, KPNA4, KPNA6, KPNB1, KRABD1, KREMEN1, KRT13, KRT32, KRT35, KRT36, KRT37, KRT38, KRT6B, KRT6C, KRT7, KRT76, KRT8, KRT81, KRT83, KRT86, KSR2, KYNU, L3MBTL2, LAMA2, LAMA3, LAMB1, LAMB3, LAMB4, LAMC2, LAMP5, LARGE1, LARP4, LARS2, LBH, LBHD1, LDAH, LDB2, LDB3, LDLRAD2, LEMD1, LETMD1, LEUTX, LGSN, LHX2, LIFR, LIMCH1, LIMD1, LIN9, LINS1, LITAF, LMBRD2, LMNA, LMNTD1, LMOD2, LMTK2, LMX1B, LNPK, LONP1, LONRF1, LOXHD1, LOXL2, LPAR3, LPCAT1, LPCAT2, LPIN3, LPL, LPP, LRCH1, LRIT3, LRP12, LRP1B, LRP6, LRRC18, LRRC2, LRRC34, LRRC37A, LRRC37A2, LRRC41, LRRC4C, LRRC63, LRRC7, LRRFIP1, LRRIQ1, LRRK2, LRRN2, LRRN4, LRRN4CL, LRSAM1, LSAMP, LSMEM2, LTBP1, LTBP2, LTF, LTK, LUZP2, LXN, LY6D, LY96, LYNX1, LYPD2, LYPD6, LYPD6B, LYPLA1, LYZL4, LZIC, MACROD2, MAD1L1, MAD2L1BP, MAF1, MAFG, MAL2, MAP1LC3B, MAP2, MAP3K20, MAP4K1, MAP4K4, MAPK3, MAPKAP1, MAPKAPK5, MAPT, MARCHF1, MAST4, MBIP, MBOAT2, MCF2L, MCM2, MCM8, MCPH1, MCTP1, MCUB, MDGA2, MDM2, MECR, MED13L, MED21, MED26, MEF2C, MEGF10, MEIS1, MEIS2, MEIS3, MEMO1, MEOX1, MERTK, MET, METAP1, METAP2, METTL25, MEX3B, MEX3C, MFAP3L, MFSD1, MGAM, MGAT4A, MGAT4C, MGAT4D, MGLL, MIA3, MICAL2, MICALL1, MICALL2, MICOS13, MIPOL1, MIS18A, MIS18BP1, MITF, MKNK1, MLF1, MLYCD, MMD2, MMP16, MMRN1, MNAT1, MND1, MOB3C, MORC1, MOXD1, MPLKIP, MPP4, MPPED2, MR1, MRAP, MROH9, MRPL12, MRPL23, MRPL34, MRPS17, MRPS18A, MRPS22, MRPS26, MRPS5, MSH6, MSL1, MSR1, MSRB3, MSTO1, MT2A, MT3, MTA2, MTA3, MTERF1, MTERF4, MTF2, MTFP1, MTFR1, MTG1, MTHFR, MTHFS, MTMR7, MTOR, MTPN, MTRR, MTUS2, MUC17, MUSTN1, MVD, MYADML2, MYBL2, MYEOV, MYH10, MYL2, MYLK, MYLK3, MYNN, MYO16, MYO3A, MYO3B, MYO5B, MYO9B, MYRIP, NAA25, NAA80, NALF1, NAPG, NARF, NAT14, NAV2, NAV3, NBAS, NCALD, NCAM1, NCAM2, NCAN, NCKAP5, NCOA1, NCOA3, NCOA5, NCOR2, NDEL1, NDRG1, NDST1, NDST3, NDUFA10, NDUFA12, NDUFA9, NDUFB2, NDUFC2, NDUFC2-KCTD14, NDUFV3, NEBL, NECAB2, NECTIN3, NEDD1, NEK6, NEK7, NEO1, NEUROD2, NFIA, NHSL1, NIBAN1, NIN, NIPSNAP1, NIPSNAP2, NIT2, NKAIN2, NKAIN3, NKD1, NKX2-1, NKX2-6, NKX3-2, NLK, NLRC4, NLRP1, NLRP11, NLRP14, NLRP5, NLRP8, NMD3, NME7, NMNAT1, NMNAT2, NMNAT3, NOL4, NOL6, NOS1AP, NOTUM, NPAS1, NPC1, NPEPPS, NPHP3, NPIPB2, NPM1, NPTX1, NPVF, NR0B2, NR2C1, NR2C2AP, NR2E1, NR2F1, NR6A1, NRAP, NRCAM, NREP, NRG3, NRN1, NRP2, NRXN3, NSF, NSMAF, NSUN4, NSUN6, NT5C2, NTM, NTN4, NTRK3, NUDC, NUGGC, NUP37, NUP50, NUP98, NUPR2, NWD2, NXNL2, NXPE4, NXPH2, OAZ2, OAZ3, OC90, OCA2, OCIAD1, OCM, ODAD1, OGFOD3, OLFM1, OLFM3, OLFML2A, OPCML, OPN4, OPRD1, OPRM1, OR10P1, OR11H4, OR2AP1, OR2G6, OR2L13, OR2M2, OR2M7, OR51I1, OR51I2, OR52E4, OR52E6, OR52E8, OR52K2, OR52W1, OR56A3, OR6B3, OR9A4, ORAI3, OSBP2, OSBPL1A, OSBPL3, OSBPL5, OSGIN1, OSMR, OSR2, OSTM1, OVGP1, OVOL1, P3H1, PACC1, PACRG, PACS1, PAK5, PALLD, PALM2AKAP2, PAOX, PAPPA2, PAPSS1, PARD3B, PARP1, PARP10, PARP11, PARP14, PARP8, PARPBP, PASK, PATJ, PAX9, PBK, PCARE, PCDH17, PCED1A, PCGF6, PCLO, PCNX2, PCNX3, PCYT1A, PDAP1, PDCD11, PDCD2L, PDE10A, PDE11A, PDE7A, PDE8B, PDE9A, PDGFA, PDLIM2, PDPN, PDRG1, PDSS1, PDXK, PDZD2, PDZK1IP1, PDZRN3, PEAK1, PEBP1, PEBP4, PELI1, PELO, PER1, PEX14, PGAP2, PGAP3, PGBD5, PGCKA1, PGS1, PHACTR2, PHF21A, PHF21B, PHF5A, PHKB, PHKG1, PHLDA2, PHLPP1, PHOX2A, PHRF1, PHYHIP, PHYHIPL, PI15, PI4K2B, PIAS2, PIBF1, PICALM, PICK1, PIEZO1, PIGV, PIK3R1, PIK3R3, PIP4K2A, PITPNB, PITPNC1, PIWIL1, PKD2L1, PKHD1, PKNOX1, PKNOX2, PKP4, PLA2G4C, PLA2G4D, PLA2G4F, PLA2R1, PLBD1, PLCB1, PLCB4, PLCD4, PLCE1, PLCG1, PLCH2, PLCL2, PLEC, PLEKHM1, PLPP4, PLSCR1, PLSCR4, PLXNA2, PLXNA4, PLXNC1, PLXND1, PMCH, PMFBP1, PNKD, PNPLA2, POC1B, POC1B-GALNT4, PODXL2, POFUT2, POLR1B, POLR2F, POLR2L, POLR3D, POP1, POSTN, POU2AF1, POU6F1, POU6F2, PPARA, PPARD, PPCS, PPIB, PPIC, PPIG, PPM1G, PPM1L, PPP1R12A, PPP1R14C, PPP1R1B, PPP1R7, PPP2R1A, PPP2R2A, PPP2R2B, PPP2R5A, PPP3CA, PPP3CC, PPP4R1, PPP6C, PRAP1, PRCP, PRDM11, PRDM16, PRDM5, PRDM8, PRELID2, PREX2, PRIMA1, PRKAR1B, PRKCE, PRKD2, PRKG1, PRKG2, PRKN, PRLR, PRMT8, PROSER2, PROX1, PRR16, PRR23E, PRR5-ARHGAP8, PRRC2C, PRRX1, PRSS16, PRSS23, PRSS36, PRSS53, PRSS8, PRTFDC1, PSAT1, PSD3, PSMB7, PSME4, PSPH, PSTK, PSTPIP1, PTCD1, PTCH1, PTGER2, PTGR2, PTH2R, PTK2B, PTP4A1, PTP4A2, PTPN11, PTPRA, PTPRC, PTPRD, PTPRE, PTPRM, PTPRN2, PTPRQ, PTPRR, PTPRU, PTTG1, PTX4, PUF60, PUM2, PVALB, PWWP2A, PXDC1, PYCR1, PYGL, PYROXD1, QKI, QNG1, R3HCC1, RAB11FIP2, RAB17, RAB1B, RAB30, RAB31, RAB3C, RAB6B, RABEPK, RABGAP1, RAD1, RAD18, RAD51AP1, RAD51B, RAI14, RALBP1, RALGPS1, RALYL, RANGAP1, RAP1B, RAP2A, RAPGEF4, RAPGEFL1, RARB, RARRES1, RASGEF1B, RASGRF1, RASGRP3, RASSF1, RASSF6, RBBP8, RBFOX1, RBL1, RBM19, RBM20, RBM27, RBM6, RBMS1, RBP1, RC3H2, RCAN2, RCN1, RDH11, RECQL, REDIC1, REEP3, RELA, RERG, RERGL, RFX4, RFXANK, RGL1, RGMB, RGS10, RGS6, RGS7, RHBDD3, RHOBTB1, RHOBTB2, RHOD, RHOG, RHOU, RHPN1, RIBC2, RIC8B, RICTOR, RIDA, RIMBP2, RIMKLA, RIMS2, RIPOR2, RIT2, RLBP1, RLN2, RMC1, RMDN2, RMI1, RMND5A, RNASEH1, RNASEH2C, RNASEK, RNF103-CHMP3, RNF135, RNF150, RNF2, RNF214, RNF215, RNF216, RNF217, RNF25, RNF7, RNGTT, RNLS, RNPS1, ROBO1, ROM1, ROR1, ROR2, RORA, RPAP1, RPAP2, RPEL1, RPH3A, RPL12, RPL13A, RPL36, RPL7L1, RPLP2, RPRM, RPS3A, RPS6KA2, RPTOR, RPUSD1, RRH, RRM2B, RSL1D1, RSPH9, RTCB, RTL6, RTP3, RUBCNL, RUNX1T1, RUNX2, RUSC2, RUVBL1, RXFP4, RXRA, RYK, RYR2, SAFB, SAFB2, SAMD12, SAP130, SART1, SAXO2, SC5D, SCAI, SCFD1, SCMH1, SCML4, SCN2A, SCN8A, SCN9A, SCO1, SCRIB, SCYL3, SDAD1, SDC2, SDCBP, SDCCAG8, SDHAF4, SEC14L1, SEC14L2, SEC14L3, SEC14L6, SEC16B, SEC22C, SEC24D, SEC61A2, SELENOF, SELENOM, SELENOP, SELL, SELP, SEM1, SEMA3A, SEMA3E, SEMA5B, SEPHS1, SEPTIN2, SERBP1, SERTM1, SESN3, SETBP1, SETD1A, SFMBT1, SFMBT2, SFN, SFRP1, SFTPC, SGCB, SGCD, SGCZ, SGK2, SH3D19, SH3GL3, SH3PXD2B, SH3RF2, SH3RF3, SH3TC1, SH3TC2, SHARPIN, SHISA9, SIGLEC15, SIK1, SIN3B, SIPA1, SIRAL2, SIX1, SIX4, SIX6, SKOR2, SLAIN2, SLC11A2, SLC14A1, SLC14A2, SLC16A3, SLC16A7, SLC16A8, SLC18B1, SLC19A2, SLC1A5, SLC20A1, SLC22A1, SLC22A15, SLC22A3, SLC24A4, SLC25A10, SLC25A13, SLC25A17, SLC25A21, SLC25A35, SLC25A37, SLC25A48, SLC26A8, SLC27A6, SLC2A13, SLC2A5, SLC30A4, SLC30A6, SLC30A9, SLC35A5, SLC35D3, SLC35D4, SLC35E3, SLC35G1, SLC38A6, SLC39A11, SLC49A4, SLC67A1, SLC6A3, SLC6A5, SLC6A6, SLC8A2, SLC9A8, SLCO1A2, SLFN5, SLU7, SMAD9, SMAGP, SMAP1, SMC1B, SMCP, SMIM12, SMIM7, SMKR1, SMLR1, SMTN, SNAP25, SNCA, SNCAIP, SNED1, SNN, SNRPF, SNRPN, SNTG2, SNX17, SNX2, SNX24, SNX29, SNX3, SORBS1, SORBS3, SORCS2, SORCS3, SOS1, SOX10, SP8, SPAG16, SPAG6, SPAM1, SPAST, SPATA16, SPATA18, SPATA2, SPATC1, SPEF2, SPIN1, SPMIP4, SPMIP7, SPPL2C, SPRN, SPRR2A, SPRR2B, SPRR2D, SPRR2E, SPRR2F, SPRYD3, SRSF11, SRSF4, SS18, SS18L2, SSC5D, ST18, ST20-MTHFS, ST6GAL1, ST6GALNAC3, ST7, ST8SIA5, STARD3, STARD4, STARD9, STAU1, STAU2, STC2, STEAP1B, STH, STIL, STIMATE, STIMATE-MUSTN1, STING1, STK10, STK16, STK3, STK31, STK32B, STK36, STK38, STK38L, STK4, STMN4, STPG2, STPG4, STRBP, STRN4, STX1B, STX2, STX4, STXBP5, STYK1, STYX, STYXL2, SUCLG1, SUDS3, SUGCT, SULF2, SULT1B1, SULT1E1, SUMF2, SUN1, SUN3, SUPT3H, SUPV3L1, SVOPL, SWT1, SYCP2, SYN3, SYNE1, SYNE3, SYNGR2, SYT1, SYT11, SYT12, SYT16, SYT8, SYT9, TAAR5, TAAR6, TAC4, TAF10, TAF1B, TAF2, TAF5, TAF5L, TAFA5, TAMM41, TANC1, TANC2, TAOK1, TAOK3, TBC1D15, TBC1D16, TBC1D22A, TBC1D30, TBC1D31, TBCA, TBKBP1, TBX15, TBX18, TBX5, TBXT, TCF20, TCF21, TCF4, TCF7L2, TDRKH, TDRP, TEAD1, TEAD4, TEF, TEFM, TEKT5, TENM2, TENM3, TENM4, TENT5C, TERF2IP, TESC, TET3, TEX12, TEX29, TFCP2, TFDP1, TFEB, TFF2, TGFB2, TGFB3, TH, THAP4, THNSL1, THOC5, THOC7, THRB, THRSP, TIAL1, TIGAR, TIMD4, TIMMDC1, TIMP2, TJP1, TK1, TLE4, TLK1, TM6SF1, TM7SF3, TM9SF3, TMBIM1, TMC2, TMCO1, TMCO5A, TMED5, TMEM116, TMEM130, TMEM132E, TMEM135, TMEM143, TMEM144, TMEM154, TMEM161B, TMEM192, TMEM200B, TMEM220, TMEM237, TMEM239, TMEM33, TMEM38A, TMEM39B, TMEM45B, TMEM68, TMEM87A, TMEM87B, TMIGD1, TMIGD3, TMT1A, TMX4, TNFAIP6, TNFRSF10A, TNFRSF10B, TNFRSF10D, TNFRSF17, TNFRSF1B, TNFSF13B, TNPO1, TNR, TNS3, TOB2, TOGARAM1, TOGARAM2, TOLLIP, TOP1, TOP1MT, TOX2, TOX3, TP53I11, TPO, TPP1, TPRA1, TPRX1, TPTE2, TPX2, TRABD2B, TRDN, TRERF1, TRIM2, TRIM24, TRIM35, TRIM4, TRIM5, TRIM59, TRIM61, TRIM67, TRIM69, TRIML2, TRIP4, TRMT1L, TRMT5, TRPA1, TRPC4, TRPM3, TRPM5, TRPM8, TRRAP, TSFM, TSPAN18, TSPAN3, TSPAN9, TTBK1, TTC22, TTC23L, TTC27, TTC28, TTC32, TTC38, TTC39C, TTC6, TTL, TTLL12, TTLL4, TTLL5, TTLL9, TUBA4A, TUBGCP2, TUBGCP3, TUFT1, TUSC2, TUSC3, TUT1, TWIST2, TXN, TXNDC11, TXNDC16, TXNL4B, TYMS, U2AF1, UBA2, UBA5, UBAP2, UBASH3A, UBE2D2, UBE2E1, UBE2E2, UBE2G1, UBE2QL1, UBE2W, UBE4B, UBQLN1, UBQLN4, UBR5, UBXN1, UCK2, UCP1, UFM1, UGP2, UGT2A1, UGT2A2, UGT2B28, UGT2B7, UGT3A1, UGT3A2, UMAD1, UMODL1, UNC13A, UNC13C, UPK1B, UPK3B, UPP2, UQCC3, UQCRH, URB1, UROS, USH2A, USP12, USP3, USP37, USP44, USP47, USP48, USP7, UTRN, VASH2, VAT1L, VEGFA, VEGFC, VEZT, VIL1, VIPR1, VIPR2, VKORC1, VN1R2, VN1R4, VNN2, VPS13B, VPS13C, VPS16, VPS37B, VPS39, VPS41, VPS50, VPS54, VTA1, VTI1B, VWA8, VWC2, VWC2L, WAPL, WASHC3, WBP1L, WDFY4, WDPCP, WDR25, WDR35, WDR37, WDR4, WDR41, WDR45B, WDR47, WDR5, WDR77, WHAMM, WIPI2, WLS, WNK4, WNT3, WNT7B, WSCD1, WWC1, WWOX, XKR4, XPNPEP3, XPO5, XRN2, YAP1, YES1, YIF1A, YIPF4, YPEL3, YY1AP1, ZBTB1, ZBTB20, ZBTB25, ZBTB43, ZBTB6, ZBTB7C, ZC3H3, ZC3H6, ZC3H7B, ZC3H8, ZCCHC14, ZCCHC4, ZCCHC9, ZDBF2, ZDHHC18, ZFAT, ZFHX3, ZFHX4, ZFPM2, ZFYVE26, ZHX3, ZKSCAN5, ZMYM1, ZMYND11, ZNF112, ZNF114, ZNF124, ZNF142, ZNF19, ZNF214, ZNF264, ZNF354B, ZNF365, ZNF366, ZNF383, ZNF385D, ZNF394, ZNF410, ZNF420, ZNF431, ZNF48, ZNF486, ZNF511, ZNF513, ZNF521, ZNF525, ZNF536, ZNF568, ZNF579, ZNF583, ZNF585A, ZNF593, ZNF608, ZNF609, ZNF623, ZNF628, ZNF646, ZNF662, ZNF667, ZNF668, ZNF707, ZNF713, ZNF714, ZNF740, ZNF765, ZNF771, ZNF789, ZNF79, ZNF804A, ZNF829, ZNRF3, ZPBP, ZPBP2, ZXDC, ZZEF1
Column: pgen.1010147.s006.xlsx-Gene_Prioritization_by_FUMA-S3B_Table_Gene_Prioritization_by_FUMA_-_SNP2GENE_GENE2FUNC

Paper: PMC9070888 (part 2 of 4)
